Source: Rummagene, which extracts columns of genes from supplementary tables. Genes are given as human symbols even where the study used another organism, and not in the table's order.

Genes (55): ABCA4, ADAM9, ADGRV1, ALMS1, BBS1, BEST1, CACNA1F, CDH23, CEP250, CEP290, CEP78, CHM, CLN3, CNGA1, CNGB1, CNGB3, CRB1, CRX, CWC27, CYP4V2, EYS, GNPTG, GUCY2D, IMPG1, KCNV2, LAMA1, MFRP, MYO7A, NMNAT1, NR2E3, PCARE, PDE6A, PDE6B, PDE6H, POMGNT1, PROM1, PRPF31, PRPH2, RDH12, RDH5, RGS9, RHO, RLBP1, RP1, RP1L1, RP2, RPE65, RPGR, RPGRIP1, RS1, SCLT1, SLC24A1, SNRNP200, TOPORS, USH2A
Column: AOS-103-327-s002.xlsx-cohort_data-gene

Genes (340): ABCA4, ABCC6, ABCD1, ABHD12, ACO2, ADAM9, ADAMTS18, ADGRV1, ADIPOR1, AGBL5, AHI1, AIPL1, AIRE, ALMS1, AMACR, ARHGEF18, ARL13B, ARL2BP, ARL3, ARL6, ARMC9, ARR3, ARSG, ATF6, ATOH7, B9D1, B9D2, BBIP1, BBS1, BBS10, BBS12, BBS2, BBS4, BBS5, BBS7, BBS9, BEST1, C1QTNF5, CA4, CABP4, CACNA1F, CACNA2D4, CAPN5, CC2D2A, CDH23, CDH3, CDHR1, CEP104, CEP120, CEP164, CEP19, CEP250, CEP290, CEP41, CEP78, CEP83, CERKL, CFAP410, CFAP418, CFH, CHM, CIB2, CISD2, CLN3, CLN5, CLN6, CLN8, CLRN1, CNGA1, CNGA3, CNGB1, CNGB3, CNNM4, COL11A1, COL11A2, COL18A1, COL2A1, COL4A1, COL9A1, COL9A2, COL9A3, COQ2, CPE, CPLANE1, CRB1, CRPPA, CRX, CSPP1, CTC1, CTNNA1, CTNNB1, CTSD, CWC27, CYP4V2, DHDDS, DHX38, DNAJC5, DRAM2, DTHD1, DYNC2H1, EFEMP1, ELOVL4, EMC1, ERCC6, ERCC8, ESPN, EXOSC2, EYS, FAM161A, FDXR, FLVCR1, FRMD7, FZD4, GNAT1, GNAT2, GNB3, GNPTG, GPR143, GPR179, GRK1, GRM6, GUCA1A, GUCA1B, GUCY2D, HARS1, HCCS, HGSNAT, HK1, HMX1, IDH3A, IDH3B, IFT140, IFT172, IFT27, IFT54, IFT81, IKBKG, IMPDH1, IMPG1, IMPG2, INPP5E, INVS, IQCB1, JAG1, KATNIP, KCNJ13, KCNV2, KIAA0586, KIAA0753, KIAA1549, KIF11, KIF7, KIZ, KLHL7, LAMA1, LCA5, LPL, LRAT, LRIT3, LRP2, LRP5, LZTFL1, MAK, MERTK, MFN2, MFRP, MFSD8, MKKS, MKS1, MMACHC, MT-ATP6, MT-ATP8, MT-CO1, MT-CO2, MT-CO3, MT-CYB, MT-ND1, MT-ND2, MT-ND3, MT-ND4, MT-ND4L, MT-ND5, MT-ND6, MTTP, MVK, MYO7A, NAGLU, NDP, NEK2, NMNAT1, NPHP1, NPHP3, NPHP4, NR2E3, NR2F1, NRL, NYX, OAT, OCA2, OFD1, OPA1, OPA3, OPN1LW, OPN1MW, OPN1SW, OTX2, P3H2, PANK2, PAX2, PCARE, PCDH15, PCYT1A, PDE6A, PDE6B, PDE6C, PDE6D, PDE6G, PDE6H, PDSS1, PDSS2, PDZD7, PEX1, PEX10, PEX11B, PEX12, PEX13, PEX14, PEX16, PEX19, PEX2, PEX26, PEX3, PEX5, PEX6, PEX7, PHYH, PISD, PITPNM3, PLA2G5, PLK4, PNPLA6, POC1B, POMGNT1, PPT1, PRCD, PRDM13, PROM1, PRPF3, PRPF31, PRPF4, PRPF6, PRPF8, PRPH2, PRPS1, RAB28, RAX2, RBP3, RBP4, RCBTB1, RD3, RDH11, RDH12, RDH5, REEP6, RGR, RGS9, RGS9BP, RHO, RIMS1, RLBP1, ROM1, RP1, RP1L1, RP2, RP9, RPE65, RPGR, RPGRIP1, RPGRIP1L, RS1, RTN4IP1, SAG, SAMD11, SCAPER, SCLT1, SDCCAG8, SEMA4A, SGSH, SLC24A1, SLC25A46, SLC38A8, SLC45A2, SLC7A14, SNRNP200, SPATA7, SPP2, SRD5A3, TCTN1, TCTN2, TCTN3, TEAD1, TIMM8A, TIMP3, TMEM107, TMEM126A, TMEM138, TMEM216, TMEM231, TMEM237, TMEM67, TOPORS, TPP1, TREX1, TRIM32, TRPM1, TSPAN12, TTC21B, TTC8, TTLL5, TTPA, TUB, TUBB4B, TUBGCP4, TUBGCP6, TULP1, TYR, TYRP1, USH1C, USH1G, USH2A, VCAN, VPS13B, WDPCP, WDR19, WFS1, WHRN, YME1L1, ZNF408, ZNF423, ZNF513
Column: AOS-103-327-s001.xlsx-version_history_in_house_panel-retinal_dystrophy_panel_364_genes

Genes (323): ABCA4, ABCC6, ABHD12, ACBD5, ACO2, ADAM9, ADAMTS18, ADGRV1, ADIPOR1, AFG3L2, AGBL5, AHI1, AHR, AIPL1, AIRE, ALDH3A2, ALMS1, ALPK1, AMACR, ARHGEF18, ARL13B, ARL2BP, ARL3, ARL6, ARMC9, ARR3, ARSG, ASRGL1, ATF6, ATOH7, BBIP1, BBS1, BBS10, BBS12, BBS2, BBS4, BBS5, BBS7, BBS9, BEST1, C1QTNF5, CABP4, CACNA1F, CACNA2D4, CAPN5, CC2D2A, CCT2, CDH23, CDH3, CDHR1, CEP104, CEP120, CEP164, CEP19, CEP250, CEP290, CEP41, CEP78, CEP83, CERKL, CFAP410, CFAP418, CFH, CHM, CISD2, CLCC1, CLN3, CLN5, CLN6, CLN8, CLRN1, CNGA1, CNGA3, CNGB1, CNGB3, CNNM4, COL18A1, COL4A1, COL9A2, COQ2, COQ5, CRB1, CRX, CSPP1, CTC1, CTNNA1, CTNNB1, CTSD, CWC27, CYP4V2, DHDDS, DHX38, DNAJC30, DRAM2, DYNC2H1, EFEMP1, ELOVL1, ELOVL4, ERCC6, ERCC8, ESPN, EXOSC2, EYS, FAM161A, FDXR, FLVCR1, FRMD7, FZD4, GDF6, GNAT1, GNAT2, GNB3, GNPTG, GPR143, GPR179, GRK1, GRM6, GRN, GUCA1A, GUCA1B, GUCY2D, HARS1, HCCS, HGSNAT, HK1, HMX1, IDH3A, IDH3B, IFT140, IFT172, IFT27, IFT38, IFT54, IFT74, IFT81, IKBKG, IMPDH1, IMPG1, IMPG2, INPP5E, IQCB1, JAG1, KCNJ13, KCNV2, KIAA0753, KIAA1549, KIF11, KIF3B, KIZ, KLHL7, LAMA1, LCA5, LRAT, LRIT3, LRP2, LRP5, LZTFL1, MAK, MAPKAPK3, MED12, MERTK, MFN2, MFRP, MFSD8, MKKS, MKS1, MMACHC, MSTO1, MT-ATP6, MT-ND1, MT-ND4, MT-ND5, MT-ND6, MTTP, MVK, MYO7A, NBAS, NDP, NEK2, NEUROD1, NMNAT1, NPHP1, NPHP3, NPHP4, NR2E3, NR2F1, NRL, NYX, OAT, OFD1, OPA1, OPA3, OPN1LW, OPN1MW, OPN1SW, OTX2, P3H2, PANK2, PAX2, PCARE, PCDH15, PCYT1A, PDE6A, PDE6B, PDE6C, PDE6D, PDE6G, PDE6H, PDSS1, PEX1, PEX12, PEX16, PEX2, PEX5, PEX6, PEX7, PHYH, PISD, PITPNM3, PLA2G5, PLK4, PNPLA6, POC1B, POC5, POMGNT1, POMT1, PPT1, PRCD, PRDM13, PROM1, PRPF3, PRPF31, PRPF4, PRPF6, PRPF8, PRPH2, PRPS1, RAB28, RAX2, RBP3, RBP4, RCBTB1, RD3, RDH11, RDH12, RDH5, REEP6, RGR, RGS9, RGS9BP, RHO, RIMS2, RLBP1, ROM1, RP1, RP1L1, RP2, RP9, RPE65, RPGR, RPGRIP1, RPGRIP1L, RS1, RTN4IP1, SAG, SAMD11, SCAPER, SDCCAG8, SEMA4A, SLC24A1, SLC25A46, SLC37A3, SLC38A8, SLC6A6, SLC7A14, SNRNP200, SPATA7, SPP2, SRD5A3, SSBP1, TEAD1, TIMM8A, TIMP3, TINF2, TLCD3B, TMEM107, TMEM126A, TMEM138, TMEM216, TMEM218, TMEM231, TMEM237, TMEM67, TOPORS, TPP1, TREX1, TRIM32, TRNT1, TRPM1, TSPAN12, TTC8, TTLL5, TTPA, TUB, TUBB4B, TUBGCP4, TUBGCP6, TULP1, UNC119, USH1C, USH1G, USH2A, USP45, VCAN, VPS13B, WDPCP, WDR19, WFS1, WHRN, ZFYVE26, ZNF408, ZNF423, ZNF513
Column: AOS-103-327-s001.xlsx-version_history_in_house_panel-retinal_dystrophy_panel_329_genes

Paper: PMC11986402
